Paper: PMC7942047
Gene lists read by software from the paper's tables and supplementary files (Rummagene). Names were converted to human gene symbols, whatever the organism studied; row order is not kept.

Column: WJCC-9-1513.nxml--Unnamed_1
Caption: chemical group to the lysine residue, and some of them are listed in Table **1**  Characteristics of KMT3 and KMT7 (based on the entries in www.uniprot.com, retrieved on August 21, 2020)3ANSD1SMYD2SMYD1SMYD3KMT6KMT7
Genes (6): EZH2, NSD1, SETD7, SMYD1, SMYD2, SMYD3
